Paper: PMC4038117
Gene lists read by software from the paper's tables and supplementary files (Rummagene). Names were converted to human gene symbols, whatever the organism studied; row order is not kept.

Column: 1476-4598-13-108.nxml--Protein_names
Caption: and WT mice. We found that among all DUSPs (typical and atypical), DUSP1/MKP1 and DUSP**2**  Dusps genes expression profile from Dusp3-knockout versus WT Matrigel plugsMKP1PAC-1MKP2DUSP5; hVH3; B23MKP3MKPXDUSP8MKP4MKP5MKP7MK-STYXLaforinVHRPIR1MDSP; TMDP; DUSP13MKP6VHYLMW-DSP20SKRP1; LMW-DSP3LMW-DSP21JSP-1; JKAP; MKPX; VHXLDP-3; VHZMKP8, NEAPDUPD1VHPSTYX
Genes (16): DUSP1 DUSP10 DUSP11 DUSP14 DUSP15 DUSP16 DUSP21 DUSP28 DUSP29 DUSP3 DUSP4 DUSP6 DUSP8 DUSP9 STYX STYXL1
